Gene lists read by software from the paper's tables and supplementary files (Rummagene). Names were converted to human gene symbols, whatever the organism studied; row order is not kept.

Genes (8): ANAPC10 IL2RA KCNN1 KRT5 MAST2 NFATC2 PRUNE2 SHANK2
Column: JCLA-36-e24425.nxml--Gene_id; JCLA-36-e24425.nxml--Gene_name
Caption: sequencing technology. The number of eccDNAs co‐expressed in LAD and corresponding NT tissues was 3**6**  Differential expression profiles of eccDNAs in lung adenocarcinomaANAPC10NFATC2KRT5IL2RASHANK2KCNN1PRUNE2MAST2

Paper: PMC9169211
